Gene lists read by software from the paper's tables and supplementary files (Rummagene). Names were converted to human gene symbols, whatever the organism studied; row order is not kept.

Genes (25): ACTC1, ADAMTS3, ANKRD1, APOBEC3F, ATP5F1C, CEP290, COL1A2, CTSH, HACD3, INHBA, JMJD1C, MSTN, MT-ND6, NPPB, PDE3A, PHB2, SERPINB9, SLC41A1, SLC8A1, SPTBN1, TAB2, TNMD, TNNT2, TPM2, TTN
Column: JBB2010-603159.nxml--Gene_identification
Caption: were confirmed to be differentially expressed in the two ventricular chambers of newborn piglets (**Table 2**)  Analysis of the transcripts identified by DDRT-PCR as upregulated in the LV/RV of newborn pigletsGene symbolTTNMAP3K7IP2TNNT2ATP5C1ANKRD1-i8ADAMTS3UnknownPTPLAD1SLC8A1CTSHPDE3ATPM2SERPINB9ND6MSTNACTC1INHBACOL1A2PHB2ANKRD1NPPBCEP290SPTBN1SLC41A1TNMDAPOBEC3FJMJD1C

Paper: PMC2846348
